Paper: PMC12799222
Gene lists read by software from the paper's tables and supplementary files (Rummagene). Names were converted to human gene symbols, whatever the organism studied; row order is not kept.

Column: v1.xml-Table_II-Affected_gene
Genes (13): ASXL1 CBL DNMT3A ETV6 EZH2 IDH2 JAK2 RUNX1 SETBP1 SF3B1 SRSF2 TET2 U2AF1
